Source: Rummagene, which extracts columns of genes from supplementary tables. Genes are given as human symbols even where the study used another organism, and not in the table's order.

Genes (11): CDH1, PTEN, ATM, STK11, BARD1, PALB2, BRCA1, TP53, BRCA2, NBN, CHEK2
Column: jpm-06-00019-s001.xlsx-Table_S1-Table_S1_Breast_Cancer_Panel
Caption: Click here for additional data file

Genes (14): BRIP1, STK11, PMS2, TP53, MSH6, BRCA1, RAD51C, EPCAM, PALB2, MLH1, RAD51D, BARD1, BRCA2, MSH2
Column: jpm-06-00019-s001.xlsx-Table_S2-Table_S2_Ovarian_Cancer_Panel
Caption: Click here for additional data file

Genes (56): BCR, AKT1, CEBPA, MAP2K1, NRAS, SMO, FGFR3, PDGFRB, CTNNB1, GNAQ, FGFR2, CCNE1, ERBB2, NF1, IDH2, PTCH1, TP53, ROS1, TSC1, RARA, MYC, AURKA, FGFR1, BCL6, CDK4, KIT, RUNX1, ATM, PTEN, MPL, PDGFRA, ESR1, PIK3CA, RET, CCND1, ABL1, IDH1, FLT3, ETV6, CRLF2, HRAS, MET, KMT2A, KRAS, EGFR, GNA11, BRCA2, NPM1, DDR2, BCL2, JAK1, BRCA1, ALK, JAK2, DNMT3A, BRAF
Column: jpm-06-00019-s001.xlsx-Table_S3-Table_S3_A_Comprehensive_Oncogene_Cancer_Panel
Caption: Click here for additional data file

Genes (10): BRIP1, PTEN, NBN, BRCA1, ATM, CDH1, BRCA2, BARD1, PALB2, CHEK2
Column: jpm-06-00019-s001.xlsx-Table_S5-Table_S5_Breast_Cancer_Drug_Panel_Summary; jpm-06-00019-s001.xlsx-Table_S6-Table_S6_Breast_Cancer_Drug_Panel_Report
Caption: Click here for additional data file

Genes (14): CDK2, PDGFRB, EGF, MMP9, EGFR, LIG3, MET, CHEK2, CA2, JUN, SRC, AURKA, RET, CHEK1
Column: jpm-06-00019-s001.xlsx-Table_S6-Unnamed_7
Caption: Click here for additional data file

Genes (17): EPCAM, MAPK11, NR3C1, HDAC1, TNFRSF10B, CDK2, BCL2, JUN, CSNK2A1, PRKAB1, BIRC5, HIF1A, SIK1, RRM2B, CHEK1, PRKDC, AURKA
Column: jpm-06-00019-s001.xlsx-Table_S8-Unnamed_7
Caption: Click here for additional data file

Genes (52): CTNNB1, TP53, FLT3, AKT1, CCNE1, GNA11, IDH2, BRCA2, PDGFRB, DDR2, PTCH1, PTEN, ETV6, BCL6, KRAS, PDGFRA, MET, TSC1, HRAS, KMT2A, PIK3CA, MPL, ERBB2, JAK1, ALK, JAK2, NRAS, MAP2K1, AURKA, FGFR1, IDH1, GNAQ, BRAF, RARA, RET, FGFR3, MYC, EGFR, BCR, ROS1, BCL2, ESR1, ATM, ABL1, BRCA1, SMO, NF1, CDK4, CCND1, RUNX1, KIT, FGFR2
Column: jpm-06-00019-s001.xlsx-Table_S9-Table_S9_Comprehensive_Cancer_Drug_Panel_Summary; jpm-06-00019-s001.xlsx-Table_S10-Table_S10_Comprehensive_Cancer_Drug_Panel_Report
Caption: Click here for additional data file

Genes (70): RARA, MET, CDH5, FGFR1, RET, AURKA, FGFR2, ALK, CHRM3, CA2, NFKB1, AR, SIK1, ATP1A1, SMO, EGFR, CSNK2A1, SRC, ITGB3, AKT1, EGF, KIT, HGF, JUN, LCK, CDK2, CHEK1, PIK3CA, GRIN1, RRM2B, HSP90AA1, BCR, HDAC1, MAPK11, CASR, DDR2, PRKAB1, CCND1, HDAC3, BIRC5, PDGFRA, PIK3R1, IL2, PDGFRB, ABL1, FGFR3, FGF2, FLT3, CCKAR, BTK, TERT, PRKDC, PRKACA, ESR1, ERBB2, CDK7, HIF1A, IGF1R, ADRA1A, TNFRSF10B, BCL2, CDK4, JAK2, NR3C1, IFNAR1, MAP2K1, PRKCA, ABCC1, BRAF, SYK
Column: jpm-06-00019-s001.xlsx-Table_S10-Unnamed_7
Caption: Click here for additional data file

Genes (46): HRAS, BRAF, ALK, JAK2, AURKA, FGFR3, AKT1, MYC, MAP2K1, KRAS, BCL2, PDGFRA, ATM, DDR2, PTEN, ABL1, SMO, ESR1, PDGFRB, JAK1, IDH1, RUNX1, IDH2, BRCA1, RARA, FLT3, GNA11, PIK3CA, RET, CTNNB1, MPL, CCNE1, MET, EGFR, FGFR2, NRAS, CCND1, GNAQ, ERBB2, BCR, TSC1, BRCA2, KIT, TP53, FGFR1, CDK4
Column: jpm-06-00019-s001.xlsx-Table_S11-Unnamed_0
Caption: Click here for additional data file

Genes (19): MLH1, EPCAM, ATM, PALB2, TP53, MSH2, MSH6, BRCA2, PTEN, BARD1, PMS2, STK11, RAD51C, BRCA1, BRIP1, CHEK2, CDH1, RAD51D, NBN
Column: jpm-06-00019.nxml--Genes
Caption: Country1 was ‘United States’. The rest of the fields were left with default values. **Table 1**  Comparison of search results returned by IDICAP (Integrated Drug Intervention for CAncer Panel) and ClinicalTrials.gov. Columns ClinicalTrials.gov and IDICAP indicate the number of trials returned by the query of a gene with aforementioned search criteriaBRCA1BRCA2TP53PTENSTK11CDH1PALB2CHEK2ATMNBNBARD1MLH1MSH2MSH6PMS2EPCAMBRIP1RAD51CRAD51D

Paper: PMC5198058
